Paper: PMC8263000 (part 2 of 2)
Source: Rummagene, which extracts columns of genes from supplementary tables. Genes are given as human symbols even where the study used another organism, and not in the table's order.

Column: mbio.02683-20-sd004.xlsx-ZAP_eCLIP_human_reverse_peaks-gene
Genes (2299): SLC15A4, SLC2A13, THY1, TIMELESS, SFT2D1, HERC2, COL5A3, PABPC1, GNG5, LTA4H, VPS13C, TMEM185B, SIN3A, CFAP20, ELFN2, RPS14, GLO1, SPAG9, RHOF, TVP23C-CDRT4, KIF13A, NAPA, FAM13A, ABCF2, INTS1, FTH1, SACS, NVL, S100A11, DLC1, ZNF438, ALS2, WWTR1, SPIRE1, DBP, SLC8A1, EIF3CL, SMARCD3, LAMB2, WASL, EPRS1, DOHH, CHD8, PLXNB2, TRIP12, PDS5A, SGMS1, AKIRIN2, CYBA, TFEB, RGPD2, STRN3, MMP21, MKI67, MTMR6, ZNF83, STAU1, COL1A1, EHD1, HIVEP3, PXN, MIER2, CCDC25, ZBTB11, CXCL12, RAB35, H2AC4, SLC35F5, KLHL22, NIBAN1, HINT1, CCDC149, SPOCK1, KIAA0825, HS1BP3, RTL6, FN1, EPB41L3, VPS41, MED13, HDAC8, MBOAT7, NARS1, FLII, PSD3, TLN1, CYB561A3, ACOT7, AIFM2, GRSF1, FCHSD2, SRPX, DGKQ, KIFAP3, ELL2, HPS1, FBXW7, COPE, PRTG, NUMB, SCO2, PCNX2, PRKACA, ITGB5, VEZF1, MYH11, N4BP1, SUMO3, STAT2, BRWD1, POLR2E, DDOST, ITPK1, SERINC1, HSPA9, MCM3, CHD4, PTGER3, AMOTL2, KIDINS220, H4C15, GPX1, SLC45A4, RUNX1T1, ATG2B, NAF1, ZDHHC20, VEPH1, TNFRSF10D, HBS1L, DDX60, H2AX, PPM1G, KCNB1, LBR, RNF24, SSBP3, CHSY1, MYO5B, TBC1D9B, ADCY9, ID3, SEMA5A, GBP7, ZNF512B, ADAM12, CTSC, RAB28, RNF19B, FGF13, MIEN1, SULT4A1, TNFRSF10B, CSPG4, RAB11FIP1, ESS2, CDK11B, COXFA4, GLIS1, TBC1D8, EMC1, MFAP4, GNS, RILPL2, ILRUN, PIK3C2A, TUBA1B, SRPRA, KIRREL3, GCN1, PNPT1, TPT1, TYSND1, H2BC3, NXN, MESD, GNB4, DCUN1D1, ST3GAL2, EIF2D, DAD1, PEMT, RELA, H3-3B, ABCC8, CIAPIN1, C1R, C9orf72, TTLL1, NACC2, ATP2B1, GLB1, MMP1, KBTBD4, ELF4, NUDCD1, HS6ST1, PXDNL, PPP1R14B, LOC102724594, C19orf47, SF1, RYBP, RIT1, SEC16A, ARNT, UBE3D, TGOLN2, NCKAP5L, RETREG1, SCN9A, EXOC6B, HJURP, HSPA1L, H3C13, TRPV1, HYCC1, GLIS3, SECTM1, TAPT1, SMIM29, RPS29, TOMM7, GPR75-ASB3, SMC6, SEC22B, TBX3, DERL1, RAB2B, GSK3B, RAF1, CDH11, INTS4, GLRX2, PPIC, CTSH, PTPRK, ATF2, SLC9A1, PPP1R12A, CORO1C, NHSL1, KLF12, ZNF521, BCOR, ANXA7, GDI2, HIVEP2, PIGN, ADAMTS4, POGLUT3, CD47, HCN4, SMURF1, MTPN, CXCL16, KIF3C, VOPP1, PLPP1, ANP32A, TMEM9B, DYM, ATP11C, GTF3C3, SLC7A5, TRMT1L, RPL39, ARHGAP17, GABARAP, ARHGAP29, C10orf105, CD63, IFI6, NEGR1, PUS10, S100A16, C19orf12, ASTN1, SIM1, SAMD9L, APBB2, SRXN1, TTC7B, SRSF2, EVI5, PARP1, PDLIM1, AKT2, SIAH1, PDCD2, DDT, UBE2L6, LRP2, ZFHX3, DGCR2, ST13, POM121C, RALGAPA2, SERTAD2, WDR26, GPR176, TPTE2, SPTLC1, SECISBP2L, ZMYND8, M6PR, JTB, TRIM35, HIP1, SLC45A3, TBX15, PLBD1, RUNX1, C18orf32, SIK3, H3-5, KRTCAP2, SERPINE2, MAML2, SBNO2, WASF2, LTBP2, SPPL2A, PARP12, PPP2R5E, ATP2B2, FASN, ZC3HAV1, IP6K1, SLC41A3, TMEM185A, HIBCH, ALDH1A1, NCKAP1, EFHC2, ARL1, DDX6, DOCK4, DCTD, CSNK2A1, CTDNEP1, GNAQ, ITPRIP, STK32C, AURKA, KDSR, GNPTAB, ZDHHC9, CLNS1A, XBP1, CACNA2D1, HSPB7, SSU72, NAP1L1, ARF4, IL11, S100A4, KCNMA1, CAPRIN2, ACOT9, TFAP2A, AP5B1, NRP1, FMN1, GPATCH8, ABL2, PPP1R2, TAOK3, NXF1, GANAB, JUN, ERLIN1, DHX57, ZNF516, CDH12, ANAPC5, NAP1L4, FNBP4, BET1L, TMEM258, ARHGAP12, TMED7-TICAM2, MYH9, DSCAML1, ATP9A, TOPBP1, DCBLD2, GBP4, SURF4, PI4KA, C14orf39, TFDP2, IQSEC1, EIF2AK2, NACA, RDH11, RPL8, PITPNA, TMEM129, BDNF, PTPRS, TNK2, GJC1, RNGTT, MFSD12, PIP4K2A, H4C12, MYO1C, WDR82, SLC38A2, GPR161, CPNE1, NPIPB13, NBPF14, SHANK2, LIN9, SH3KBP1, KCNN3, EXD3, SETX, UBXN6, SMCO4, CDC42SE1, PABPC4, CEP112, NOMO2, KANSL1, GLUD1, UBE2H, TADA3, LYPD3, ABR, PLEKHA7, NRG2, BBS2, LRRC41, B4GALT1, CAMSAP1, KIF5B, SORBS2, ROCK1, SP110, CCNI, CHPF, MRGPRF, MEGF6, CWC22, SPART, POLR2J3, RAP2C, DNMT3A, RNF152, POTEF, PIK3R4, EPHA4, ECE1, EMC7, FRMD5, EEF2, SMIM15, VGLL4, LMAN1, ARFRP1, TRIM14, EPS15L1, BNIP3, GSK3A, VWA8, ISG20L2, HNRNPK, EYS, C1QL2, ZNF770, MYOF, LANCL1, ANGPTL2, NBPF9, EIF4G3, LOXL3, RPS6, TMEM192, LRPAP1, GTF3C1, ATP13A3, KMT2D, ZNF266, MAP4, RNF38, COL2A1, LTBP3, UBE2V1, PSMA7, GGT5, DNAJC17, ROR2, PATL2, CDH8, PRICKLE1, MTA2, LGMN, SAP130, BRD4, OPA3, SLCO2A1, TRIM11, FANCL, SEMA3C, RAB40B, TM2D2, CLDND1, MEGF11, SEC63, HECTD4, ZCCHC24, C9, MOB3A, UGDH, H2AC21, ST3GAL1, DHX37, SSR3, SLC2A3, PLAT, JCAD, SMIM12, EIF3H, CCT8, PHC2, CLUH, TNPO2, SCARB2, CSNK1A1, REEP4, YIF1A, MYO18A, MECP2, FUCA2, HFM1, H4C2, MYO9A, DNASE1L1, PLOD2, PFN1, TXNIP, APMAP, MAFG, BST2, RPN1, CMPK2, PNKP, MOCS2, TMEM127, NINL, CDRT4, IGFBP3, TENT5A, TOLLIP, AZI2, ZNF395, RSF1, SHANK1, SLC6A9, DET1, SRM, HERC4, HUWE1, STARD7, ACTG1, NADK, KLF4, PMEPA1, RPS6KA3, CHMP1A, MDGA2, ZNF385B, EMC8, DDAH1, DUSP3, SMPD4, ARPC5, PROSER1, CAMTA2, KDM5C, IMMP2L, NUP153, KLF16, NPLOC4, SCRN1, TAF7, LAMA1, SERINC3, TMEM47, PAQR3, MSANTD4, TRA2B, COPB2, LARP4B, TPM2, UBL3, KLHL21, ADH5, HOXA9, ERI2, AUP1, CHD6, ANKLE2, CCT3, DBN1, TOB1, TBC1D2, MRPS16, MCM3AP, EPPK1, ELK4, PLSCR4, CMBL, RPL35, SMAD7, TSPYL1, FBXL17, GLT8D2, PLAC1, TMEM54, MGAT1, TEX30, MMP16, NPHP4, C1orf198, ESYT2, TMEM41B, RIPK4, TMBIM1, RC3H2, DENND1A, PTN, TBCA, EPHA5, IL20RA, IDS, PTPRN2, RUBCNL, PLEC, GGACT, CSTB, IQSEC2, STX7, TRAM2, TRIQK, TMCO1, CCT4, CKAP5, WDR1, COG5, CRY1, CYRIB, ANAPC15, CKB, POFUT2, UBALD1, SEC31A, TNFRSF1A, ANKRD17, MRTFA, SLC12A8, RRAS2, PPP1CA, SUPT4H1, TUBA1A, WLS, LUM, MYO1D, MGAT4C, NTRK3, NID2, IFFO2, ZC3H13, OPCML, ATP8B1, TGM2, TFE3, SLC8A2, MRFAP1L1, TNS3, MGAT4B, TOMM20, SHOX2, EPHA2, VAT1, SLC20A2, PTGES3, ZNF217, CYB5R3, CTSB, ARMH3, IER5L, ARHGAP20, ICMT, GATD1, RDX, COPA, TMPRSS5, EMC3, FNBP1, H3C11, ACLY, BRD3, ZDHHC6, LAMA4, GATAD2B, TMTC1, C5orf34, RUBCN, HCFC1, ATP5MC3, TENM4, ACACA, TFPI2, NBPF11, TTLL11, CCND3, DROSHA, UBC, ERO1A, NSMCE1, SUMF1, MAP2K2, WDR4, ANXA5, ANTXR2, TSPAN5, MRPL43, PLCD1, ANXA11, SLC30A10, CCDC57, CBX5, EPG5, DIAPH3, DHRSX, VAV2, RNF6, MARCKSL1, CLSTN1, LATS2, PBRM1, SSH1, LPIN2, CNN3, IPO8, ADGRL1, H2AC14, MRPL27, CCZ1B, MT1G, TAPBP, JUND, UNKL, RHOC, LIX1L, FAM107B, RPL22L1, ANKRD52, PDE7A, SDC4, DUSP1, RANBP3, ITGA11, SH3GL1, SPG11, USP37, MICU2, TMEM184B, TPP1, DHCR7, RAB38, CUL4B, SNRPB, CHCHD3, COBLL1, BTBD1, KPNA4, CENPC, ASTN2, TP53I11, ZFP36L2, SEC23A, NBPF15, SIGIRR, CEP170, EPC1, FEZ2, TCF20, CTSF, ARHGAP27, DPYD, ELOVL6, DDX17, GLMP, TRAM1, LEMD2, IL15RA, HLCS, RAB3B, FIBP, TMEM115, MXRA5, TSGA10, PNPLA8, HYOU1, SLCO5A1, HSPA8, ARSB, ZBTB4, ATR, TAF6, CRTC2, NPTN, ANKRA2, RPS15A, UGGT2, SLC25A6, DIAPH1, CNOT12, DCAKD, PID1, CEBPD, MTMR12, POLE3, SLC25A32, AAK1, PARN, FRYL, RCC2, PXDC1, MAGT1, NCEH1, PLAGL1, ACTN1, BBC3, BEND4, CMTM6, ERN1, CNTN3, TTC28, UBR1, SH3PXD2A, H2BC12, UACA, TXNL4B, EXT1, TBX5, SESTD1, BCAT1, SDF4, XKR6, ZBTB14, CRABP2, HDLBP, PTK2, PLOD3, DAB2, NOP10, YWHAZ, MICU1, SAMD3, CCNC, FAT1, ZBTB20, PPP4R3A, DENND4A, SMARCA1, RETREG3, KDELR1, STK24, FLT4, OXTR, UQCC1, FILIP1L, DPP7, NRARP, LRRC59, C2CD2, ARHGEF11, DMPK, NPIPB4, THRB, SLC38A1, PISD, POTEG, SGK1, MTCH1, ARL5A, C17orf67, PARP4, RPS13, ZNF787, ENO1, CTSZ, SETD7, CFDP1, CDK17, C11orf24, ZFYVE26, BRD1, MDN1, USH2A, SF3B4, TMEM245, GTF2F1, PDE11A, SPON2, DYNC1LI1, HAGH, LYST, FOSL1, SDC1, DDX5, ENTREP2, ZNF827, USP36, RNF126, SCN4B, RPL3, SNX8, INTS5, TXNRD3, CCL5, SCAP, CRK, KCTD1, RIGI, PDIA6, SLC9A7, ATP6V1H, DNMT1, LHFPL2, BNIP2, OTUD7B, LPCAT3, STK10, PJA2, AMBRA1, CSNK1G1, NREP, GGH, ATXN7L1, P3H1, DNAJB1, APH1A, XPO1, NT5C3A, CLIP1, SFXN5, CENPB, EIPR1, BCL9L, TGFB1, LMTK1, WRAP73, JMJD1C, PUM3, B3GNT8, CSNK1E, MED1, CUTA, SMURF2, PLXND1, RORA, HACD2, ASAH1, MAP3K5, SLC6A15, BLCAP, PMP22, AGA, ATG2A, ATL3, SREBF1, LIMS2, RAB6D, ZFR, PRKAR1B, EVPL, PLEKHH3, DHCR24, USP22, NRXN2, SLC15A3, KHDC1, SLC25A11, PSMB7, UBE2Q1, UNC5C, DCAF1, ATP10A, PTTG1IP, CHST15, PPIB, ANKRD28, MYLK, MYO1E, DCUN1D2, SLC6A13, RNF19A, SLC35E2B, AKT3, LARGE1, ARHGAP1, GOLIM4, TLE5, QRICH1, CDYL2, ZMAT4, ASAP1, WDCP, H2AZ2, AMMECR1L, SOD2, RADIL, BAZ1A, IKZF5, RHBDF1, TBC1D5, CD248, PTCD1, MRPS24, MFAP2, CHFR, NCOR2, BATF2, PSME4, CDC50A, TIMP2, ASB8, FOXP1, CLOCK, PHB2, MAX, RAB34, BTG3, GALNT18, CYFIP1, ZC3H7A, GAL3ST4, FAM168A, NDUFB7, ADAM17, PTBP3, MED10, NAMPT, NEMP1, RPL24, SIRT7, DGKI, SEMA7A, JPT1, RPL4, PPA2, RANGAP1, PARP9, GBGT1, URGCP-MRPS24, MCFD2, SPRY4, ASB5, ZEB2, ASH1L, CCDC92, RAD18, OSBPL5, ABHD12, ACTMAP, PIP5K1C, DIDO1, KLHL28, GOLPH3, RAB1A, DST, CCDC82, RTL8A, ATP5F1E, ZNF148, PEDS1-UBE2V1, SF3B5, C1orf159, SBNO1, ADCY6, AFAP1, SETD3, CD164, DCTN2, KLHDC4, ZNFX1, DIABLO, TEAD2, TOP1MT, BRD7, BICD2, CYTH1, COMMD6, HNRNPF, CTSO, PITRM1, HPF1, H3C2, FAM204A, NDUFA2, ELOVL5, TOP2B, ACSL4, SERPINB6, ORC4, SLC11A2, DCTN4, IFNGR1, SARAF, FSTL1, MATCAP2, PRPF8, POFUT3, KPNA1, MEIKIN, ITGA5, CEP41, OSBPL8, IGFBP7, FAM53A, FHL3, HEATR5A, PGAP6, THAP4, PERP, RPL12, AGPAT2, EIF3E, RPL30, ANXA2, PDGFC, ARPIN-AP3S2, GOLGB1, SMYD3, TXN2, TRIM4, FGF12, HSPG2, PHF21A, SUCLA2, SAXO1, CLINT1, MMADHC, PI4KB, DCTN1, GSG1L, CREB3L2, SMG1, EIF3A, CDC42EP3, NUP98, H2BC11, TMEM259, CRACDL, YIPF3, NUFIP2, WSB2, CLPTM1L, EPB41L2, MAGI2, ANO10, CNOT1, AGO2, ANXA6, IGF2, ZNF695, PATL1, TMX3, SLC38A9, PTPRN, SEL1L, ALDH1L2, NUP155, CCDC125, TOR1A, TBCC, TMX4, TAX1BP3, SMAD2, CDK11A, PRX, PLEKHG5, NKX3-1, PEPD, TNS1, CCN2, AHNAK, STAT3, MYH10, CFAP70, ADNP, STING1, ELAVL1, CCDC200, ZNF668, C1QBP, NKX3-2, MBOAT1, RPS25, KCNT2, NALF1, AREL1, GLI3, WIPF1, MED27, ANKRD50, ADAP1, H2BC21, NSL1, TMEM87A, TICAM1, PSMB2, IVNS1ABP, TMEM161A, MCL1, ANKFY1, ARHGEF6, DOCK7, RECQL, MAP7D3, IRF2BP2, ELF2, SELENOF, FBN1, KCNIP2, YIPF2, TWF2, HDAC4, CADPS2, PRKD2, VPS72, PUF60, KIFC3, MAD1L1, ELAC2, CSRP1, WARS1, ADAM19, MFAP5, TASOR, FRMD4A, RBM19, ANKMY2, MBP, FOXRED2, EFEMP1, CCDC9B, RABIF, RNF215, COL6A3, VGLL3, RAB30, TMED4, RTKN2, MMP3, CEP85L, HDGF, ADPGK, SACK1G, IRS2, TRIM21, RABAC1, TOMM70, RPL37, LRP1B, ERICH1, PPA1, LMOD1, THAP12, KIF24, HNRNPA2B1, ITFG1, PHYH, HSPA13, TPR, PRELID2, SEMA3D, H1-2, SPOCK3, ZFP64, C5orf15, IFITM3, ADCY10, CASK, SMC1A, ADAR, SIX5, BCL2L1, SACK1H, TOMM34, INO80D, PCGF2, CSNK2A2, IGF2BP2, DPP9, CTBP1, TRA2A, SRBD1, TMEM158, ADAM10, F8A3, F2RL2, AAAS, RNF157, LIPA, JUP, LIMA1, MTMR2, XYLT1, ERCC8, KRIT1, MLLT1, EVA1B, PTPN9, HSD17B11, BIN1, KAT6A, LMNB2, RSU1, MRPL47, KMT2C, PHKG1, PIGK, RRBP1, CNPPD1, TMEM41A, MGLL, PYGO2, GAS6, SETD2, PRDX3, ADCY5, PCMTD1, DMGDH, ATXN1, HNRNPC, ALG8, IL4I1, CSNK1D, PRADC1, RNF145, RPS2, CFAP44, ADAMTS1, STRN4, COL4A1, USP34, TOM1L2, GASK1B, ZER1, MTCH2, SLC66A2, GLUL, SPARC, RPGRIP1L, SCN1A, ARB2A, CHCHD2, FECH, DTNB, NUDCD3, TRIM5, VPS39, GAREM1, CYB561, RNF212, RMDN3, ROCK2, TMED5, CADM1, LIFR, TOP2A, KANK2, UIMC1, BAZ2B, RNF216, DEXI, OAZ2, IFIH1, MAP3K9, NEK9, DAP, YWHAE, UBR4, HSP90AA1, SNX3, SLC9A3, HSPA5, RARG, RAPGEF1, CYP51A1, NFE2L2, TMEM59, SLC25A23, TXNDC5, SLC39A1, LMF1, STAT6, SIGMAR1, CLASP2, NDUFS1, RRP12, DESI1, APCDD1L, VCP, CCNB1IP1, FHL2, NSFL1C, NBAS, IGSF8, PON2, VPS53, RAD54B, KIAA1191, DCN, GALNS, NCAPD3, SSR1, SERPINB1, C6orf62, CDCP1, STK3, PPP1R15B, TMED10, MANBA, B3GALNT1, SALL1, SPPL3, LPCAT4, APPBP2, PLXNA4, GNG12, LATS1, SCAMP3, HSPB6, EPS8, CCDC68, MED23, OSBPL3, SGSH, TSPAN3, ACTA1, HOOK2, PDAP1, TEX11, SPMIP6, SCAMP2, SOS1, BTBD10, IGSF1, ANKRD9, TKT, TRIP11, MCTP1, MTCL2, H3C7, PTP4A2, DCAF12, RBMX, SH3PXD2B, TLK1, CTDSP2, WNT5A, COIL, ATXN2, ELAPOR2, FBLN5, ATAD2, PYURF, IRF1, RPL29, ELOVL4, MB21D2, ELOVL1, DENND5B, HLA-C, CAMK2N1, PHF21B, NRAP, H3C14, AZIN1, RFC1, DAPK2, UBR5, ARMCX6, P4HA2, B4GALT4, SMNDC1, SERTAD3, PRPF19, SERBP1, RAB43, AVEN, SYNCRIP, MOXD1, HS3ST3A1, CD74, APP, RNF122, GGA3, PLD1, SLC30A1, EEF1D, ST20-MTHFS, CERS2, EPSTI1, SPRED2, SCD5, NMNAT2, ATG14, PLEKHA4, TEX13A, SLC38A10, PRAF2, RHBDF2, SELENOM, GBE1, MED13L, GAB3, FHIT, CD59, CHLSN, IRF2BPL, TPM3, NRDE2, LITAF, WASF1, TNFRSF11B, GGCX, NR3C1, OSTM1, SLC35B2, RERE, UXS1, TMUB1, CHRNA4, ZBTB7A, SLC12A6, USP7, CDH2, NAPEPLD, INTS9, INPP5B, RNH1, OLA1, COPB1, ODC1, YIPF5, DDB1, CYTH3, FBN2, KLF6, OLR1, SLA2, CAVIN3, UBE2G1, ZFHX2, SLC2A1, AFF3, GIPC1, RPL18, SHC1, TMEM18, TBC1D20, ZNF649, CLASP1, TAP1, BRD9, DDX24, TRIM25, AQR, DKK2, FAM168B, CAVIN1, MYO10, TMEM143, RAD1, STPG4, OLFM2, GPC3, SAR1A, CPSF7, TMEM9, EDF1, LSM12, PRC1, NTN4, CORO1B, ASXL2, IFT140, TRPS1, DENND5A, TRIR, NUCLEOLIN, GOLPH3L, HERC1, GIT2, RYK, CARHSP1, TTC39B, MKNK2, EIF1AX, TOPORS, HIRA, SERINC5, RC3H1, RAB29, SLC46A3, TRIM37, TSG101, FADS1, ATP8B3, GADD45GIP1, DCAF5, AP3B1, HEATR6, DEAF1, DHFR, STAG1, REV1, AP2S1, H1-10, HNRNPU, L1CAM, HECTD1, KDM2B, SPTLC2, PEF1, GOLGA1, WDFY3, HDX, TCF3, ZRANB3, KDM5B, RHOA, MYDGF, HSPD1, RCC1L, APPL2, SEC24D, KLHL13, CTBP2, UBE2N, STC1, SPTBN2, TSNARE1, FAM156A, ORMDL3, FAM161B, MAPK1, DENND2B, SLC39A11, ZNF598, CLPB, KIF18A, ZDHHC3, ZNF91, RBFOX2, CANT1, PTAR1, MPZ, MMP24OS, HADHA, CREBBP, NOTCH3, XXYLT1, CUL2, LSAMP, ELMO2, TMEM123, DLG2, CLCN7, ELF1, BSCL2, MRPL16, COL12A1, ATP5F1A, PRTFDC1, FMOD, TRIM23, SLC17A3, POLDIP2, MAP3K2, RASA3, CNBP, ACAP3, ERG28, EEA1, ANKH, MAP9, IL6ST, NDUFC2-KCTD14, HDAC2, TM2D1, LCT, ZC4H2, P3H2, RNF103-CHMP3, CERK, CDC42BPB, KMT5B, SNX19, CFAP97, MXRA8, PCLO, NMI, IGF2BP3, RFFL, RPS17, MEAK7, ANAPC1, B3GNT9, THADA, ALDH18A1, PLAUR, RNF149, PES1, GRB10, CXCL14, EEF1A1, SLC41A2, C6orf132, STIMATE-MUSTN1, DNMBP, CDK4, KPNA3, CCDC80, C11orf68, VSIR, TTC21B, CLMB, TRPM7, YAF2, PDSS2, HARBI1, PPP3CA, PTPRD, SEZ6L2, ELOF1, FBXL18, RND3, YWHAG, BNC2, SLC25A24, AKT1, RFX5, ROBO1, TTC13, NDRG1, XRN1, SHISA5, S100A6, SF3B1, NMNAT3, ARHGEF2, SUN2, PHLDA2, ZDHHC21, LRP11, AP3M1, PODXL, CBX6, SLC19A1, UCKL1, NINJ1, GCLC, B4GALT5, SYPL1, TFRC, CITED2, MEN1, RNF150, PUM2, TREX2, RAB14, MLF2, OST4, FLOT2, ZDHHC12, ME1, MZT2A, TNRC18, EXOC2, ANKRD11, SH3D19, L3HYPDH, ZC3H11B, CKAP4, THBS2, EIF4E, UBQLN1, KCTD10, NEDD4, CARS2, TRIM29, RBMS1, TK1, FOXL2, DSTYK, LPAR1, NRXN1, BRWD3, BOP1, H4C4, SRSF1, H4C13, FBXO11, DHX15, ZFYVE28, NPDC1, BAZ2A, ADCY3, PRKD1, STOM, CSDE1, SI, SAMHD1, JMJD8, NRDC, PUM1, PLIN3, ERCC1, R3HDM4, ATXN7L3, ATP2A3, HEG1, ELL, UBA6, WDR47, TMEM131, KLHL38, ERP44, SGTA, PPP1R9B, NCOR1, ABHD16A, OOEP, SNRNP200, SFRP1, H4C8, FAU, RAPH1, SUSD1, ARHGDIA, TCF4, UBE2J2, PLSCR1, SLC2A9, PRKDC, LUZP1, LGALS3BP, MASP1, FBXL5, ATP6V1E1, SYNE1, ARMC1, RSRP1, CDC37, MYCBP2, LETM1, BTG1, UBTD2, NCOA4, USP24, CLMP, DPY19L1, TEX2, DTWD2, ENTREP3, MXRA7, ERH, DLG4, CDC27, HEATR1, SORCS1, YME1L1, HPSE2, SBF2, SORT1, SCARF2, NIBAN2, PGGT1B, CHMP3, PAF1, COMMD7, DMAC2, PHC3, DDX60L, ABHD3, PSG4, EML3, SYNJ2BP-COX16, RTN4, GFOD1, GLG1, TSC22D4, PSG5, DVL1, ARHGAP21, MPP2, PARG, PXDN, QTGAL, NDUFA10, STK40, CNTNAP3B, ZFP36L1, URB1, INPP4B, ZFAND5, GFPT1, TPST2, H2AC18, WDR45, SBDS, ATP13A1, LDAH, FKBP15, TUT4, AGPAT1, FAM174B, NID1, NCOA2, LMBR1, VPS35, NECTIN4, CDK6, FBXW11, IBTK, CHID1, SEC11A, ZSCAN5A, EIF2AK1, PRICKLE2, IDE, KHSRP, UNC93B1, MRPL17, RPS23, FBXW4, ARFGEF1, BECN1, EIF4G2, TPRA1, HNRNPDL, ASZ1, NEDD8-MDP1, LAPTM4A, SMAD9, ERBB4, FLACC1, GOLGA3, ARL15, VIRMA, KRTAP2-4, NRIP1, LOX, PPP1CC, SLC35B1, ACTB, MCM6, TSHZ3, AMFR, DENND2A, ADGRE3, LHFPL6, STC2, TRERF1, H3C4, CENPE, SPTY2D1, ATE1, HERPUD2, SALL2, TRMT112, NECTIN1, VPS26C, ACTC1, ERI3, NUP133, NPC2, GDE1, MAGI1, TNC, GPC4, HACD4, SH3RF1, FGD6, EFEMP2, ARFGAP3, EBNA1BP2, TXNDC12, IRS1, SLC25A12, CHN1, ENAH, POU2F2, BCAR3, ZNF652, KLF7, SLC23A2, ASPH, PSAP, STX18, G3BP2, MEGF9, RAB27A, ATP5MJ, SMG6, ZNF415, TM9SF3, TAGLN2, H3C12, ANO2, CAMK2D, IGFBP5, IRF2, ZNF428, ACVR1, VAC14, DLGAP1, TM9SF1, GPM6A, LMF2, RPL17-C18orf32, AP3D1, DAB1, IER3, ITPR2, RGPD6, OTUD4, FAM120C, CDK2AP1, CAPZB, AFF4, LAMP2, NUDT5, FGFR1, SLC2A14, FIZ1, PREX1, RAB13, NOTCH2, MRPL13, MOB1A, CILK1, CCBE1, STAT1, SCAF11, STK39, ZDHHC7, PSG1, FLNA, IGDCC4, SCARB1, MAP3K7, PCNA, ZNF414, STOML2, DKK3, SLC35A2, OASL, WDR33, TSPYL5, GNB1, ZZZ3, RAPGEF6, PDLIM7, CSTF2T, ANKRD29, DOCK10, ACAP2, TBC1D16, NBPF10, DCTN3, DDHD1, EZH2, SUMO1, ZCCHC14, HP1BP3, MTSS1, MEMO1, SNX12, ABHD17A, VIPAS39, NOTCH1, STEAP1B, CDC14B, GAB2, RCAN1, ECHS1, MICAL3, RPL32, TMEM209, DIP2C, GOLM1, YWHAQ, ZFAT, ZNF677, PKM, MISO1, MBTPS1, GNA12, AHDC1, DENND11, PARD3, A2M, BID, BAZ1B, BCL6, TRAPPC9, LOXL2, LRPPRC, SUCLG2, AARS1, PLRG1, MAP4K1, PAQR7, COL5A2, HACL2, SSUH2, PLD5, AADAT, CUEDC1, P4HB, H2BC18, HELZ2, SLC25A1, ATP6V1E2, BTBD2, SVIL, HYDIN, TP53BP1, MLLT3, KATNAL1, COPS2, NBN, MID1, ATP5MC2, TAF4, BACE1, PDIA4, NDNF, DHRS7, CELF1, ALG3, GSPT1, LPCAT1, SNX5, ZNF385D, FERMT2, EIF1AD, TUFM, ACTR1A, MAPKAP1, ATP5F1B, SLC1A5, PTGR3, NBPF20, ANKUB1, RPL22, SCN5A, EIF3D, PGRMC2, CDR2, ZNF281, SDC3, ANKRD44, PICALM, DAGLB, STRN, SLC7A1, PRDM5, ESF1, WDR45B, PDGFD, PDGFA, NUCKS1, ADAMTS2, CCDC127, PIEZO1, MTMR4, CFL1, ANGPT1, ITGB1, COTL1, C3, SLC7A11, PCDH15, GATA2, PUS7, SV2A, SSBP2, VEGFC, MFGE8, CNOT4, ADCY4, LRRC15, ADIPOR1, UBE2T, SPOP, SUCLG1, ATP6V0D1, ASCC3, PDGFRB, TBC1D2B, DIO2, EPB42, GAK, ENG, PSMD12, RPLP0, CTSK, RBBP7, MEIS2, SKP1, TAF1D, JAK1, ZNF337, PPP1R12C, HLA-B, FNDC4, MBD3, MCAM, PAIP1, ANPEP, NUP160, RACK1, SSR2, PHYKPL, JAZF1, CCDC148, WDR74, ATG9A, ULK4, TBL1XR1, PTGS2, REXO1, GCH1, FLT1, EXOC7, FOXN3, EZR, H2BC13, KLHL12, SRPK2, LRBA, RPS10-NUDT3, PARP10, ANK3, NPC1, ANGEL2, CST3, CEACAM1, RICTOR, RPS16, CEP83, DNAJC11, ZBTB45, RFNG, CBARP, CDH18, CDC42EP4, SLIT3, BCAP31, COL16A1, LAMB1, SULF2, ANKRD30BL, UBE2D3, BCAR1, MROH8, PSPC1, HNRNPA0, ATOX1, LMAN2, TAF2, SHF, PRXL2C, CDC42BPA, SH3BP5, BEND2, UBQLN4, PTPRT, CYBC1, PKD1, AP1G1, CS, STX2, YIF1B, ZBTB44, MEF2D
